Source: Rummagene, which extracts columns of genes from supplementary tables. Genes are given as human symbols even where the study used another organism, and not in the table's order.

Genes (9): ALDH2 C4A HPR MPRIP OTUD4 PEX3 TMEM14A TRIM31 YLPM1
Column: 1471-2105-11-606.nxml--Symbal
Caption: follicular lymphoma between 1974 and 2001. The median age of patients at diagnosis was **5**  Genes Associated with Survival Time for FL DataC20orf51C4ALOC56181ALDH2M-RIPYLPM1TMEM14AHSHIN1PEX3HPRTRIM31

Paper: PMC3019227
